Source: Rummagene, which extracts columns of genes from supplementary tables. Genes are given as human symbols even where the study used another organism, and not in the table's order.

Genes (6): TGFB1 CDKN2A VIM CTSS GAPDH CDC20
Column: peerj-13-19246-s001.docx-0-Gene

Paper: PMC12009028
